Paper: PMC6562477
Source: Rummagene, which extracts columns of genes from supplementary tables. Genes are given as human symbols even where the study used another organism, and not in the table's order.

Column: cells-08-00480.nxml--Cytokine
Caption: were positively associated with HCP5 gene expression in the Comparative Toxicogenomics Database (CTD) datasets (**Table 5**)  Top 52 HCP5 gene interactions associated with Comparative Toxicogenomics Database (CTD) studiesICAM1NOS3PON1SCARB1AHRAPOA1TXN1VEGFAABCA1ALBCCL2IKBKBITGA2BMAPK1MAPK3MYCPPARGSELPTCF4ABCB1AKT1CYSLTR1JUNMMP2PLAURRB1
Genes (6): IFNG IFNL3 IL10 IL1A IL6 TNF

Column: cells-08-00480.nxml--Gene_Symbol
Genes (26): AGT BAX BCL2 BIRC5 CASP3 CASP8 CASP9 CCND1 CDKN1A CTNNB1 IL1A IL1B IL4 IL6 ITGB3 MMP9 NFKB1 NFKBIA NOS2 PARP1 PPARA PTGS1 PTGS2 RELA TNF TNFSF10

Column: cells-08-00480.nxml--Gene_Symbol_1
Genes (26): ABCA1 ABCB1 AHR AKT1 ALB APOA1 CCL2 CYSLTR1 ICAM1 IKBKB ITGA2B JUN MAPK1 MAPK3 MMP2 MYC NOS3 PLAUR PON1 PPARG RB1 SCARB1 SELP TCF4 TXN VEGFA
